Paper: PMC11636265
Gene lists read by software from the paper's tables and supplementary files (Rummagene). Names were converted to human gene symbols, whatever the organism studied; row order is not kept.

Column: itt-13-673.nxml-Table_1-Gene_Markers
Genes (59): BCL6 CCL2 CCR7 CCR8 CD163 CD19 CD1C CD2 CD3D CD3E CD68 CD79A CD86 CD8A CD8B CEACAM8 CSF1R CTLA4 FOXP3 GATA3 GZMB HAVCR2 HLA-DPA1 HLA-DPB1 HLA-DQB1 HLA-DRA IFNG IL10 IL12A IL12B IL13 IL17A IL21 IRF5 ITGAM ITGAX KIR2DL1 KIR2DL3 KIR2DL4 KIR2DS4 KIR3DL1 KIR3DL2 LAG3 MS4A4A NOS2 NRP1 OCA2 PDCD1 PTGS2 STAT1 STAT3 STAT4 STAT5A STAT5B STAT6 TBX21 TGFB1 TNF VSIG4
